Paper: PMC7216615
Gene lists read by software from the paper's tables and supplementary files (Rummagene). Names were converted to human gene symbols, whatever the organism studied; row order is not kept.

Column: 12920_2020_712_MOESM4_ESM.xlsx-Sheet1-Gene
Caption: of those databases. For this comparison, a panel of 20 muscle-relevant genes (Additional file **4**)  Additional file 4. Table S9. The panel of 20 muscle-relevant genes used for validation of MyoMiner co-expression values. This panel is based on muscle-relevant annotations, and frequency of representation in consensus lists of the Muscle Gene Sets collection
Genes (20): COL3A1, ANKRD1, MYOG, DMD, RRAD, TNNI1, MYH7, MYL2, TTN, MYOD1, CAV3, COL6A3, MYOM1, DYSF, ACTA1, FLNC, CKM, MYL3, TNNT1, DAG1
